Paper: PMC7751477
Source: Rummagene, which extracts columns of genes from supplementary tables. Genes are given as human symbols even where the study used another organism, and not in the table's order.

Column: mmr-23-02-11764.nxml--Target
Caption: transcription-quantitative PCR (RT-qPCR) was performed to detect gene expressions using the primers listed in **Table II**  Primer sequences for quantitative PCRBMP2CDH2FN1HMOX1HSPG2SPARCCOL-IIOCNOPNRUNX2
Genes (9): FN1 BMP2 RUNX2 SPARC SPP1 HMOX1 HSPG2 BGLAP CDH2
